Paper: PMC4188744
Source: Rummagene, which extracts columns of genes from supplementary tables. Genes are given as human symbols even where the study used another organism, and not in the table's order.

Column: pone.0109713.pdf-3-OfficialGeneSymbol
Genes (16): AHSG, ANXA2, ANXA5, APOE, APOH, C4BPA, CP, F12, F2, FTH1, FTL, HPX, HRG, KNG1, KRT1, SERPINC1

Column: pone.0109713.pdf-4-Gene
Genes (21): ARHGDIB, CAP1, COL1A1, COL3A1, COL5A1, ENO1, EZR, FLNA, GPI, MMP9, MUC5AC, MYH9, PFN1, PGAM1, PGK1, S100A9, STMN1, TMSB4X, TPI1, TXN, VASP
